Source: Rummagene, which extracts columns of genes from supplementary tables. Genes are given as human symbols even where the study used another organism, and not in the table's order.

Genes (40): GSK3B, HMGCR, ESR2, NOS2, FGFR1, F2, ICAM1, MMP2, PIK3CG, TBXA2R, F7, MAPK1, NOS3, PTGS1, SOD1, RELA, MAPK14, F10, MAPK10, HMOX1, JUN, ESR1, PTAFR, ADRB1, BCL2, CHRM2, STAT1, MMP9, CASP8, ADRA1A, PPARG, AGTR1, PLA2G7, CASP3, VEGFA, HIF1A, ACE, F11, CASP9, PTGS2
Column: srep40318.nxml--Gene_name
Caption: BSS were determined, interacting with the selected 31 active ingredients of this herb pair (**Table 2**)  Target information of Danggui-HonghuaESR1ESR2PPARGSOD1PTGS1PTGS2JUNICAM1STAT1HIF1AVEGFANOS2NOS3F2F7F10F11TBXA2RHMOX1PIK3CGPLA2G7AGTR1BCL2RELAMMP2MMP9AChECASP3CASP8CASP9ADRA1AADRB1CHRM2NEPGSK3BHMGCRMAPK1MAPK10MAPK14ACEPTAFRFGFR1

Paper: PMC5225497
